Paper: PMC8791832 (part 3 of 3)
Source: Rummagene, which extracts columns of genes from supplementary tables. Genes are given as human symbols even where the study used another organism, and not in the table's order.

Column: 41586_2021_4267_MOESM2_ESM.xlsx-Summary_scRNA_Seq_GOTerms-Unnamed_113
Genes (712): A4GALT, AARS1, ABCB8, ABCD4, ABHD12B, ACAT2, ACOXL, ACTR6, ADAM9, ADAMTS1, ADAR, ADD3, ADK, ADM, AEN, AFF4, AGO1, AHNAK, AIF1L, AKIRIN1, AKNA, ALKBH7, ALPG, AMOTL1, ANAPC11, ANPEP, ANXA3, ANXA5, AP2B1, AP2M1, APEX1, APLP2, APOA1, APOBEC3C, APOBEC3G, APOC1, APP, ARF1, ARF4, ARF6, ARGFX, ARHGEF2, ARL6IP1, ARPC2, ASCC1, ASH2L, ASS1, ATG5, ATG9B, ATOSA, ATP11C, ATP12A, ATP13A3, ATP1B1, ATP5F1E, ATP5ME, ATP5MF, ATP5MG, ATP5MJ, ATP5MK, ATP5PB, ATP5PF, ATP7A, ATXN3, B3GNT7, B4GALT1, BCL11A, BCOR, BLCAP, BMP2, BMP6, BNIP3, BPNT2, BRWD3, C19orf85, C1GALT1, CA2, CACHD1, CADM1, CALD1, CALM1, CALM2, CALM3, CAMK2D, CAPG, CAPN2, CAPZA1, CAPZA2, CARHSP1, CARMIL1, CBFA2T2, CCDC169, CCN2, CCNB1IP1, CCND1, CCND2, CCPG1, CCSAP, CCT8, CD200, CD70, CD9, CD99, CDC42, CDCA7L, CDH1, CDH3, CDHR1, CDKN1C, CEACAM1, CENPW, CEP131, CERS4, CFAP95, CFL1, CGNL1, CHAC1, CHCHD2, CHD2, CHEK2, CHST2, CIAO2B, CKB, CLDND1, CMTM7, CNN3, CNR2, COL18A1, COL19A1, COL4A1, COL4A2, COL6A1, COTL1, COX17, COX4I1, COX5A, COX6A1, COX6C, COX7A2, COX7B, COX8A, COXFA4, CPSF4, CR1L, CRABP2, CRIP2, CRIPTO, CRIPTO3, CRMP1, CRTAP, CRYGC, CRYGD, CSTB, CTBP2, CTH, CTSE, CTSV, CXCL12, CXXC5, CYCS, CYP2E1, CYP2S1, DAB2, DAD1, DAPK1, DBI, DCPH1, DDIT3, DDIT4, DDX43, DEFB1, DENND2C, DEPDC7, DHCR24, DHCR7, DIAPH2, DLC1, DLK1, DLL3, DNAJB6, DNAJC3, DNMT3A, DNMT3L, DPP4, DPPA2, DPPA4, DPPA5, DPYSL3, DRAM2, DSE, DSP, DUSP4, DUSP6, EBP, ECPAS, EDEM1, EEF2, EFHD1, EGFLAM, EGLN3, EGR1, EIF3K, ELF3, ELOB, ENPP1, EPB41L4A, EPHA4, ERCC2, ERP44, ETFA, EXT1, F11R, FABP3, FABP5, FADS3, FAM234A, FBP1, FBXO36, FBXO7, FCGBP, FDX1, FERMT2, FGD4, FGF13, FGF2, FGF4, FGFR2, FKBP9, FLAD1, FLRT3, FN1, FOXA2, FOXH1, FOXI3, FOXN3, FRMD4B, FRRS1, FRZB, FST, FUCA2, FXYD5, FZD5, G2E3, GAB1, GAS7, GASK1B, GATA4, GCNT1, GDE1, GDF3, GDPD2, GFPT1, GJA1, GLUL, GNA13, GPNMB, GPRC5A, GPX2, GRHL1, GRM4, GSN, GSTP1, GTF3C6, HAS2, HBZ, HDAC5, HEBP1, HMGA1, HMGCR, HMGCS1, HMGN5, HNF1B, HNF4A, HNRNPH3, HORMAD1, HRK, HS6ST1, HSBP1, HSBP1L1, HSPA9, HSPB1, HSPG2, ID1, ID2, ID3, IDH1, IER2, IFITM1, IFITM3, IGF2BP2, IL32, IL4R, IL6R, ILRUN, INA, INO80D, INPP5D, INSR, IQGAP3, ISYNA1, ITGB5, ITIH5, JAG1, JARID2, JPT1, JUND, KANSL1, KAZN, KCNJ13, KCTD15, KDELR2, KDM5B, KHDC3L, KIF21A, KIFAP3, KLF17, KLRG2, KMT2C, KNOP1, KRT19, KRT23, KRT8, LAMA1, LAMA5, LAMB1, LAMC1, LAMP2, LARGE2, LBH, LDLRAP1, LEPROTL1, LETM1, LGALS2, LIFR, LIM2, LIMCH1, LITAF, LMBRD1, LMO4, LPCAT3, LPIN1, LPIN2, LRATD2, LRIG3, LRP4, LVRN, LY6E, LYPD3, LYRM1, MACROH2A1, MAN1C1, MANBA, MANEA, MAP1B, MAP4K1, MARCKS, MBOAT4, MCRIP2, MDK, MERTK, MGAT4A, MGLL, MGST2, MIIP, MMP15, MNMIP1, MPC1, MRPL27, MRPL33, MRPS5, MRS2, MSMO1, MSTO1, MSX2, MT1G, MT1X, MT2A, MTHFD2, MUC4, MYCT1, MYL12A, MYL12B, MYL4, MYL6, MYO1E, MYO9A, MYOF, NADK, NANOG, NANOGP8, NCKAP1, NCOA3, NCOA4, NDFIP1, NDUFA1, NDUFAB1, NDUFB2, NDUFB3, NDUFB6, NDUFC2, NEFH, NFKBIA, NHP2, NID1, NLRP7, NME1, NMI, NMRK2, NODAL, NOP10, NOP53, NR2F2, NRCAM, NUDT4, OAT, OLAH, OLR1, OSTC, P3H1, P4HA1, P4HB, PABIR3, PACSIN3, PARD6B, PARK7, PARP1, PARP16, PBX1, PCBD1, PCGF6, PCK2, PCMTD2, PCSK1, PDE4A, PDGFA, PDGFRA, PDHA1, PDIA3, PDPN, PEG10, PELI2, PGD, PGM1, PHACTR2, PHGDH, PHLDA1, PHLDA2, PHLDB2, PIM1, PITX2, PLAU, PLEC, PLEKHB2, PLIN3, PLPP2, PLSCR4, PMAIP1, PMEPA1, PODXL, POLR2L, POMP, PON2, POU5F1, PPFIBP2, PPIB, PPM1B, PPM1N, PPP1R14A, PPP2R5A, PRCP, PRDM14, PROM1, PRPSAP1, PRSS12, PRSS8, PRTG, PRXL2C, PSAP, PSAT1, PTDSS1, PTN, PTPRF, PTS, RAB11FIP4, RAB1A, RAB25, RAB3B, RABGAP1L, RACK1, RASGRP2, RBBP9, RBMS1, RDX, REC8, REEP5, RELL1, REST, RFK, RGS10, RGS5, RGS9, RIF1, RIMKLB, RNASE1, RNF44, ROBO1, RPAIN, RPF2, RPL10, RPL12, RPL13A, RPL18, RPL18A, RPL28, RPL3, RPL31, RPL32, RPL41, RPL8, RPS11, RPS12, RPS18, RPS20, RPS27, RPS3, RPS4X, RPS5, RPSA, RSPO3, RTL8C, S100A10, S100A13, S100A14, S100A16, S100A6, SALL3, SAMD8, SAP18, SAR1A, SARS1, SBDS, SBSPON, SCD, SCGB3A2, SCPEP1, SDCBP, SDK2, SEC11A, SELENOF, SELENOK, SELENOP, SELENOT, SEMA4C, SENP2, SEPTIN11, SERAC1, SERF2, SERINC5, SERPINB6, SERPINE2, SEZ6L2, SH2B3, SH3PXD2A, SH3RF2, SHD, SHMT2, SIAH1, SIGIRR, SIL1, SKA2, SKP1, SKP2, SLC16A1, SLC1A3, SLC1A5, SLC23A2, SLC25A38, SLC28A3, SLC29A1, SLC44A2, SLC68A1, SLC6A19, SLC6A6, SLC71A2, SLC7A11, SLC7A5, SLC7A8, SLCO2A1, SLCO4C1, SLK, SMARCA2, SNRPD2, SNRPE, SNRPG, SOAT2, SOX15, SOX17, SOX4, SP4, SPART, SPATS2L, SPINK5, SQLE, SRGAP1, SRP14, SRP9, SSBP2, SSR3, ST3GAL1, ST6GALNAC3, STC2, STMN1, STX3, SUB1, SUMO2, SUN3, SURF6, SUSD2, TACC1, TARS1, TBC1D1, TBCA, TBCD, TBX3, TEAD1, TEC, TENT5B, TFAP2C, TFCP2L1, TIMM17A, TJP3, TLCD4, TLE3, TMA7, TMBIM6, TMCO1, TMED2, TMEM123, TMEM131L, TMEM144, TMEM154, TMEM33, TMEM64, TMEM69, TMSB10, TMX1, TNFAIP8, TNNT1, TOMM7, TPD52, TPI1, TPM3, TRIB3, TRIM26, TRIM28, TRIM8, TRIML2, TRMT112, TSC22D1, TSPAN14, TSPYL1, TUBA1B, TUBB4A, TXN, TYRO3, UACA, UBAP2L, UBE2G1, UBE2V2, UGP2, ULK1, ULK4, UNC5B, UPF3A, UPP1, UQCR10, UQCR11, UQCRB, UQCRQ, USP28, USP53, VAPA, VASH2, VAT1, VCAN, VDAC1, VENTX, VSIG10, VSNL1, WAPL, WARS1, WNT3, YAP1, YBX1, ZFR2, ZMYND8, ZNF260, ZNF263, ZNF280A, ZNF296, ZNF483, ZNF496, ZNF528, ZNF578, ZNF581, ZNF613, ZNF649, ZNF675, ZNF880, ZPR1, ZSCAN10, ZYG11A

Column: 41586_2021_4267_MOESM2_ESM.xlsx-Summary_scRNA_Seq_GOTerms-Unnamed_138; 41586_2021_4267_MOESM2_ESM.xlsx-Summary_scRNA_Seq_GOTerms-Unnamed_139
Genes (659): AAAS, AARS1, AARS2, AASS, ABCA1, ABCB8, ABR, ACADVL, ACO2, ACSL3, ACTB, ACTR1A, ADH5, ADI1, ADNP, AEBP2, AGL, AHSA1, AK4, AKAP12, ALAD, ALPG, ALPL, ANP32E, ANTKMT, ANXA11, AP1B1, AP3S1, APOC1, APOE, APRT, ARF4, ARF6, ARHGEF16, ARL16, ARMC6, ARPC2, ARPC5L, ASCC1, ASCC2, ASF1A, ASF1B, ATG5, ATP5F1D, ATP5F1E, ATP5IF1, ATP5MC1, ATP5MC2, ATP5MC3, ATP5ME, ATP5MF, ATP5MJ, ATP5MK, ATP5PB, ATP5PD, ATP6AP2, ATP6V0B, ATP6V1G1, ATRAID, ATRX, AURKA, AURKAIP1, AURKB, BCAT1, BCL2L12, BLVRB, BNIP3, BOLA3, BOP1, BRWD3, BZW1, C19orf53, C1orf35, C6orf62, CA13, CALB1, CALM2, CALM3, CALR, CAPZA1, CAPZA2, CBX3, CCDC124, CCDC137, CCL26, CCNB1IP1, CCT8, CD2BP2, CD320, CD63, CDA, CDC123, CDC20, CDCA3, CDH8, CDK5, CDV3, CENPA, CENPW, CFD, CHCHD2, CHCHD7, CHEK2, CHID1, CHMP1A, CHP1, CIRBP, CLDN6, CLIC1, CLK1, CLPX, CLTA, CLU, COA3, COA4, COL9A3, COMMD5, COPS9, COX17, COX4I1, COX5B, COX6A1, COX6B1, COX6C, COX7A2, COX7B, COX8A, COXFA4, CRABP2, CREB3L1, CRELD2, CRIPTO, CSDE1, CSTF2, CTSC, CTSV, CYB5A, CYB5R3, CYBA, CYC1, CYCS, DAAM1, DAD1, DAG1, DARS1, DCAF13, DCXR, DDX21, DEF8, DHX30, DMAC1, DMKN, DNAJA1, DNAJB6, DNAJC3, DNMT3B, DNMT3L, DPPA4, DRAP1, DTYMK, DUSP4, DYNC2I2, DYNLL1, EDF1, EEF1A1, EFNA4, EIF2S1, EIF2S2, EIF2S3, EIF3D, EIF3E, EIF3G, EIF4A2, EIF4A3, EIF4B, EIF4E, EIF5A, EIF6, ELAVL1, ELOF1, EMC4, EMC8, ENO1, EPCAM, ERCC1, ERO1A, EXOSC4, EZR, FABP3, FAM174C, FANCD2, FBP1, FCGBP, FKBP1A, FOXH1, FTH1, FXR1, GABARAPL1, GADD45GIP1, GAL, GALE, GAMT, GCNT1, GGH, GLIPR2, GLO1, GMNN, GMPPB, GNB1, GNPNAT1, GOT2, GPAA1, GPR160, GRN, GSN, GSTP1, GUK1, GULP1, GYPC, H2AZ2, H3-3B, HAX1, HDHD3, HELLS, HGS, HIGD1A, HIGD2A, HINT1, HMGA1, HMGN2, HMGN4, HNRNPA1, HNRNPH1, HPGD, HSD17B12, HSP90AA1, HSP90AB1, HSP90B1, HSPB1, HSPBP1, ID1, ID3, IDH1, IDH3G, IFITM1, IFITM3, INSR, INTS11, IPO5, ITGB5, JARID2, JPT1, KEAP1, KLF10, KLF4, KLHDC2, KLRG2, KRT18, KRT19, L1TD1, LAGE3, LAMTOR1, LAMTOR4, LAMTOR5, LAPTM4A, LARP7, LBR, LDHA, LDHB, LEFTY1, LEFTY2, LMNA, LRPAP1, LRPPRC, LSM7, LVRN, LY6E, MAEL, MAGED2, MARCKSL1, MAT2A, MBOAT1, MCRIP2, MCTS1, MCUR1, MDH2, MDK, MDN1, METTL9, MGST3, MICOS13, MIDEAS, MLST8, MORF4L1, MORF4L2, MPV17L2, MRPL1, MRPL15, MRPL16, MRPL20, MRPL21, MRPL28, MRPL34, MRPL35, MRPL36, MRPL37, MRPL40, MRPL41, MRPL51, MRPL52, MRPL54, MRPL55, MRPL57, MRPS11, MRPS12, MRPS16, MRPS25, MRPS34, MRPS7, MSH6, MT1E, MT1F, MT1G, MT1H, MT1X, MT2A, MTCH1, MTCH2, MTLN, MYCN, MYCT1, MYDGF, MYL6, NAE1, NAMPT, NAP1L1, NCBP2AS2, NCLN, NDUFA1, NDUFA11, NDUFA2, NDUFA3, NDUFAF3, NDUFAF4, NDUFAF8, NDUFB1, NDUFB10, NDUFB11, NDUFB2, NDUFB3, NDUFB4, NDUFB6, NDUFB7, NDUFB9, NDUFC1, NDUFS6, NDUFS7, NDUFS8, NDUFV1, NEFL, NELFE, NF2, NHP2, NLE1, NME1, NMRK2, NODAL, NOL7, NOP53, NOSIP, NPM1, NQO1, NSFL1C, NSUN4, NSUN5, NUBP2, NUCLEOLIN, NUDT15, NUDT16L1, NUDT4, ODC1, OLAH, OST4, OTUB1, P4HA1, PABPC1, PABPC4, PAFAH1B3, PAN3, PCMTD2, PCNP, PDCD2, PDCL2, PDCL3, PDE6G, PDHB, PDIA6, PDZD11, PEMT, PFKP, PGAM1, PGK1, PGP, PHGDH, PHPT1, PIN1, PIP4K2A, PKM, PLAAT3, PLEKHB2, PLEKHJ1, PLK1, PLPP1, PLPP2, PNKD, POLDIP2, POLDIP3, POLR2E, POLR2J, POLR2L, POLR3K, POP5, PPM1B, PPP1CB, PPP1R15A, PPP2R1A, PPP4C, PPP5C, PQBP1, PRDX2, PREB, PRELID1, PRMT1, PRMT2, PRSS23, PRUNE2, PSMA4, PSMA7, PSMB1, PSMB3, PSMC3, PSMD12, PSMD2, PTBP2, PTGES2, PTGES3, PTPN2, PYGL, PYM1, RAB1A, RAB29, RAB5IF, RAB7A, RAC1, RALY, RANBP1, RANGAP1, RAP2B, RBBP4, RBM42, RBM8A, RBMX, RBPJ, RCN2, RDX, REEP6, RER1, REX1BD, RGCC, RGS2, RHEB, RHOC, RMND5A, RNASEH2C, RND2, RNF125, RNF187, ROMO1, RPL10, RPL36, RPL39, RPL41, RPL5, RPP25, RPS16, RPS2, RPS21, RPS26, RPS27L, RPS28, RPS29, RPS5, RPS9, RRP1, RRP7A, RSL24D1, RTKN, S100A10, S100A11, SAT1, SCAND1, SDCBP, SDF4, SDHAF1, SDHB, SEC13, SEC23B, SEC61A1, SEC62, SELENOF, SELENOW, SEM1, SEMA6A, SEPTIN6, SERBP1, SERF2, SERINC5, SERPINB6, SERPINH1, SET, SFPQ, SGK1, SHARPIN, SIVA1, SLBP, SLC25A1, SLC25A11, SLC25A38, SLC25A39, SLC25A5, SLC25A6, SLC29A1, SLC2A3, SLC35F2, SLC39A10, SLC66A2, SLC6A8, SLC7A8, SLX9, SMAGP, SMIM12, SMU1, SNAPIN, SNF8, SNRNP70, SNX17, SNX2, SNX3, SNX8, SOD1, SON, SOX4, SPINT1, SPRY2, SPTBN1, SPTLC2, SRA1, SRP68, SRSF10, SRSF6, SSB, SSNA1, SSU72, ST13, STAT3, STOM, STON2, STT3A, SUCLA2, SUCLG1, SUMO1, SURF1, SURF2, SYBU, SYNGR2, TAF13, TAGLN2, TAMM41, TARBP2, TCF25, TCP1, TFAP2C, TFPI, TGIF1, TIAL1, TIMM10, TIMM13, TIMM17B, TIMM22, TIMM50, TIMM8A, TIMM8B, TK1, TLCD1, TLK1, TMED2, TMEM14C, TMEM160, TMEM37, TMPO, TMSB10, TNFRSF12A, TNFRSF21, TOMM40, TOMM7, TP53RK, TPD52, TPI1, TPT1, TRA2A, TRAPPC2L, TRIB3, TRIM27, TRIP10, TRIP6, TRIR, TRNAU1AP, TRPC4AP, TSEN15, TSEN34, TUBB4B, TUFM, TXN2, TXNRD1, UACA, UBA5, UBC, UBE2D2, UCK1, UGP2, UQCC4, UQCR10, UQCRC1, UQCRQ, USP28, USP5, USP7, VDAC1, VPS25, VSNL1, VTA1, WARS1, WDR5, WDR77, WSB1, XBP1, XRCC5, YIF1B, YWHAE, ZC3HAV1, ZMYND8, ZNF134, ZNF207, ZNF483, ZNF552, ZNF600, ZNF729, ZNRD2, ZYX

Column: 41586_2021_4267_MOESM2_ESM.xlsx-Summary_Gene_lists-Unnamed_1
Genes (23): ARGFX, DPPA2, DPPA4, FAM162B, FBXO36, GAL, HLA-F, IFITM2, KLF17, LDAF1, MT1X, NANOG, PBX3, PDGFA, PRDM14, PSORS1C2, RGCC, RGS10, SAT1, SCGB3A2, SOX2, SUSD2, UPP1

Column: 41586_2021_4267_MOESM2_ESM.xlsx-Summary_Gene_lists-Unnamed_2
Genes (23): APOBEC3C, ATP12A, CCL26, CD200, CRIPTO, FBP1, FGF4, FXYD5, GDF3, GUCA1A, IFITM1, IFITM3, LEFTY2, LIM2, NODAL, PIM2, SPP1, UNC5B, UTF1, VENTX, VSNL1, WNT3, ZSCAN10

Column: 41586_2021_4267_MOESM2_ESM.xlsx-Summary_Gene_lists-Unnamed_4
Genes (10): ADAM15, ATP6V1C2, DLX3, GATA2, GATA3, HIC2, PTGES, REEP1, SLC7A2, TEAD1

Column: 41586_2021_4267_MOESM2_ESM.xlsx-Summary_Gene_lists-Unnamed_5
Genes (47): ABCG2, ALPP, ANKRD6, ATP6V0A4, ATP6V0D2, BASP1, C4BPB, CA12, CCKBR, CLDN4, DAB2, DNAJC6, EMP2, ENPEP, GATA2, GATA3, GPRC5A, HIP1, HOOK1, JUP, KHDRBS3, KRT18, LYN, MARCKS, ODAM, ODC1, OSBPL6, PDCL3, PPT1, PRSS8, RAB11FIP4, RAB25, RAB31, SLC28A3, SLC7A2, SRM, TACC1, TACSTD2, TET2, TGFBR3, TMPRSS2, TRIML1, UBE2J1, VGLL1, WLS, WNT7A, ZNF385A

Column: 41586_2021_4267_MOESM2_ESM.xlsx-Summary_Gene_lists-Unnamed_6
Genes (231): A4GALT, ABCC4, ACE2, ACSL6, ADGRL2, AGER, AGL, AHNAK, AK4, AKAP12, ALPG, ALPL, ALPP, AMOT, ANKRD6, ANPEP, ANXA8, ANXA8L1, AQP3, ARHGAP35, ASAP2, ATP5F1B, ATP6V0A4, ATP6V0D2, ATP8B1, BIN1, BMPR1A, BSPRY, C13orf42, C1orf226, C4BPB, C4orf51, C6orf132, CACHD1, CACNB2, CADM1, CALB1, CALM2, CAMP, CCDC141, CD53, CDX1, CDX2, CHI3L2, CIDEC, CLDN10, CLUH, COX4I1, CRIP1, CXADR, CYP2S1, DECR2, DGCR6, DLC1, DNAH3, DNAJC15, DNMT3A, DPPA3, DTNB, DUSP6, EEF1D, EFR3B, EHD4, EMP2, EPB41L1, ERF, ESRRB, F2RL1, FABP3, FAM151A, FARP1, FILIP1, FMR1NB, FOXH1, FOXR1, FRMD4B, FUT4, FXYD4, GALNT10, GALNT6, GAS7, GATA6, GJA1, GLIPR2, GLT1D1, GNPDA1, GPRC5A, GTF2A2, HAND1, HAPLN1, HAVCR1, HAVCR2, HIP1, IFITM2, IL34, INPP5D, IQGAP2, JDP2, KCTD15, KHDC1L, KIF13B, KIF17, LARGE2, LAYN, LLGL2, LMOD2, LRP2, MAGI3, MARCKS, MCRIP2, MED13L, MEI1, MISP, MTUS2, MYBL2, MYCT1, MYOF, NANOGNB, NDRG2, NDUFV1, NF2, NHERF1, NIM1K, NKD2, NLRP12, NLRP7, NMU, OLFML1, OXT, PAGE5, PDGFA, PDHA1, PDLIM1, PHKA1, PIP5K1B, PITPNC1, POMC, POU5F1, PRAMEF19, PRAP1, PRDX1, PRODH, PROM1, PRPS1, PRR15L, PRR19, PRXL2A, RAB25, RAB3B, RASGRP2, RBPMS2, RESF1, RFLNA, RGCC, RGPD5, RGPD6, RGPD8, RGS13, RHOXF2, RHOXF2B, RHPN2, RNF125, RNF17, RPL24, RPP25, RPS6KA4, RTKN, RTP1, RTP3, S100A10, S100A13, S100A14, S100A16, S100A6, SAPCD2, SATB2, SCGB3A2, SELENOP, SEMA6D, SHROOM3, SLBP, SLC12A3, SLC25A23, SLC25A5, SLC25A6, SLC28A3, SLC4A11, SLC7A4, SLCO2A1, SMOX, SMPDL3A, SPSB4, SPTB, SPTBN1, SPTLC2, SSX2, SSX2B, ST3GAL2, ST6GALNAC1, STAG3, STMN1, STON2, STXBP6, SYBU, SYT2, TBCA, TCF7L1, TEAD4, TFCP2L1, TIMD4, TLCD4, TMC7, TMEM131L, TMEM160, TMEM45B, TMEM65, TMPRSS13, TMPRSS4, TRIM2, TROAP, TSPAN15, TUBA3D, TUBB4A, UGCG, URAD, UTRN, WIPF3, YPEL2, ZFP36L2, ZMIZ1, ZNF589

Column: 41586_2021_4267_MOESM2_ESM.xlsx-Summary_Gene_lists-Unnamed_7
Genes (124): ABCC4, ADGRG1, ADM, AHNAK, AK4, ANXA1, APOA1, APOA2, ARHGAP24, ATP1A4, B3GNT5, BHLHE40, CBLB, CCNE1, CCR7, CD274, CDKN1C, CGA, CITED4, CLEC1A, CLMP, CPEB4, CPM, CRIP1, CSF3R, CYP11A1, CYP19A1, CYRIA, DLX5, DUSP5, ELMO1, EMP2, EPHB4, ERVFRD-1, FAM89A, FHDC1, FST, FYB1, GAST, GCM1, GLDN, GLRX, GNA12, GNAI1, GPR32, GPR78, GPRC5A, GRAMD2A, GRAMD2B, GREM2, GRHL3, HDAC5, HIP1, HSPB8, IL1R1, ITGA1, KIAA1217, KLF5, KRT23, LCP1, LGALS3, LRP2, MACIR, MAP3K8, MDFI, MED12L, MLLT11, MRGPRX1, MSRB1, MUC15, MYO10, MYO1E, NABP1, NATD1, NAV1, NECTIN4, NET1, NOS2, NRP1, OVOL1, PAK3, PDLIM1, PDLIM2, PELO, PGC, PGF, PHKG2, PHLDB2, PHLDB3, PID1, PLA2G15, PPM1B, PRKCH, PTPRE, RHOBTB1, S100A16, S1PR2, SDC1, SERPINB9, SGCB, SLC22A11, SLCO4A1, SMARCA2, SMPDL3B, SP6, SPATA13, ST8SIA4, TEAD3, TFEB, TGFBR2, TIMP4, TINAGL1, TMEM154, TMEM171, TNFAIP2, TNFAIP3, TRABD2A, TRPV2, TSPAN9, VSIR, WIPI1, WWTR1, ZFAND2A, ZNF750

Column: 41586_2021_4267_MOESM2_ESM.xlsx-Summary_Gene_lists-Unnamed_9
Genes (20): ADM, ANPEP, CDC42EP1, CLDN19, CRYGC, DHRS3, DUSP1, FAM89A, GATA6, HNF4A, ID2, LAMA1, LBH, MARCKS, MSX2, P4HA1, PGM1, S100A14, SOAT2, WNT11

Column: 41586_2021_4267_MOESM2_ESM.xlsx-Summary_Gene_lists-Unnamed_10
Genes (55): ALDH1A1, AMBN, ANKRD1, ANXA1, APOA1, APOA2, APOC3, BMP2, CA4, CEBPD, CGA, CGB3, CGB5, CGB8, COL4A1, COL4A2, CPN1, CST1, CTSE, DPP4, FLRT3, FOXA2, FRZB, GAST, GATA4, GCKR, GJA5, GNRH2, GPX2, GUCA2A, HNF1B, HSPB8, JUN, KCNJ13, LGALS16, LGALS2, MUC15, MYL4, NID1, PAGE4, PDGFRA, PGC, PGF, PITX2, PRR9, RNASE1, RSPO3, S1PR2, SBSPON, SERPINH1, SLCO2A1, SOX17, SP8, TMEM88, TRIM2

Column: 41586_2021_4267_MOESM4_ESM.xlsx-Supplementary_Table_3-Gene_Symbol
Caption: mini kit (Qiagen, 74106) and cDNA synthesis was performed using the Superscript III (Invitrogen, 1808009**3**)  A list of primers used for RT–qPCR
Genes (9): ASCL2, CGA, DPP4, GPX3, ITGA5, LIF, MMP2, PAEP, SPP1
